Source: Rummagene, which extracts columns of genes from supplementary tables. Genes are given as human symbols even where the study used another organism, and not in the table's order.

Genes (7): ATP5PF F2 F3 F5 F7 F8 F9
Column: mmc1.docx-1-Sample; mmc1.docx-6-Sample

Paper: PMC12296543
